Paper: PMC3287149
Gene lists read by software from the paper's tables and supplementary files (Rummagene). Names were converted to human gene symbols, whatever the organism studied; row order is not kept.

Column: 2041-2223-2-24.nxml--Gene
Caption: putative selective event for each of the four genes under study are shown (Table **4**)  Median and 95% Credible Interval (CI) of the estimates of the time when selection startedTYRP1OCA2KITLGDCTSLC45A2Neutral simulation
Genes (5): DCT KITLG OCA2 SLC45A2 TYRP1

Column: 2041-2223-2-24-S5.XLS-Sheet1-Gene
Caption: time when selection started in each of the four genes putatively under selection, the SLC4**5**  Additional file 5Environmental project genes used to fit the demographic model of the approximate bayesian computation  Click here for file
Genes (49): ABCB1 ABCB4 ABCC1 ABL1 ABL2 ADAM33 ADH1A ADH1B ADH1C ADH4 ADH5 ADH6 ALDH1A2 ANAPC10 ANGPTL7 AOC2 AOC3 APEX2 APP ATOX1 ATRX ATXN3 BACE1 BIRC2 BLM BNIP3 BRAF CALCA CAPN3 CASP10 CASP4 CASP5 CASP8 CCL5 CD247 CD4 CDC20 CDC37 CDC42BPB CDH1 CDK5R2 CES2 CES3 CETN2 CHRNA4 CIZ1 CKB CP XIAP
